Gene lists read by software from the paper's tables and supplementary files (Rummagene). Names were converted to human gene symbols, whatever the organism studied; row order is not kept.

Genes (292): AAK1 ABCB1 ABCB4 ABCC4 ADAM30 ADAMTS3 ADAMTSL3 ADK AFF3 AIDA AKR1C1 AKR1C2 AKR1C3 AKR1C4 ALPP ANKIB1 ANO10 APOL1 APOL2 ARHGAP12 ARMCX6 ATP6AP2 ATRX B4GALNT2 BBX BIRC2 BMP8A BMP8B CACNA2D1 CADM2 CAMP CCSER1 CDH13 CDK14 CDV3 CES1 CFH CFHR3 CFTR CLEC16A CLSTN2 CNKSR2 CNTN4 COQ10B CPNE4 CPQ CTNNA2 CYP2A13 CYP2A6 CYP2A7 CYP2C18 CYP2C19 CYP2C8 CYP2D6 CYP3A4 CYP3A43 CYP3A5 CYP3A7 CYP3A7-CYP3A51P CYP4A11 CYP4A22 DENND2A DIP2C DOCK11 DOK6 DSCAML1 EDIL3 EEF1A1 ELMO1 ENPEP ENPP3 F8 FIG4 GAB3 GABRB1 GAREM1 GDI2 GDPD4 GIMAP1-GIMAP5 GIMAP5 GLUL GPC3 GRID1 GRM5 GSTA1 GSTA2 GSTM1 H2AC11 H2AC12 H2AC13 H2AC14 H2AC15 H2AC16 H2AC17 H2BC13 H2BW1 H4C1 H4C11 H4C12 H4C13 H4C14 H4C15 H4C16 H4C2 H4C3 H4C4 H4C5 H4C6 H4C8 H4C9 HAVCR1 HBB HBD HBE1 HLA-DRB1 HLA-DRB5 HMGB1 HSPA8 HSPE1-MOB4 IFITM1 IFNA1 IFNA10 IFNA13 IFNA14 IFNA16 IFNA17 IFNA2 IFNA21 IFNA4 IFNA5 IFNA6 IFNA7 IFNA8 IFNW1 IL1RAPL1 IL1RAPL2 ITLN2 KIF11 KRT6A KRT6B KRT6C LARGE1 LGALS7 LGALS7B LILRA1 LILRA2 LILRA3 LILRB1 LILRB2 LILRB3 LINGO2 LOC101929773 LRP1B MAGEA10 MAGEB1 MAGEB4 MAGEB6 MANBA MOB4 MPP7 MYADM MYH1 MYH2 MYH4 NAALAD2 NAALADL2 NDUFAF2 NLGN1 NOL8 NUDT11 NUP210L NXF2 NXF2B NXF3 OPHN1 OR10G4 OR10G7 OR10G8 OR10G9 OR1J4 OR2F1 OR2F2 OR2H1 OR2T29 OR2T5 OR4A47 OR4C13 OR4C16 OR4C46 OR51A2 OR52A1 OR52A5 OR52D1 OR52I2 OR52R1 OR5AN1 OR5AP2 OR5H14 OR5H6 OR5M9 OR5P2 OR5T2 OR5W2 OR6C1 OR6C3 OR8B2 OR8B3 OR8H1 OR8H2 OR8H3 OR8I2 OR8J1 OR8J3 PANX1 PCDH11X PCDH11Y PCDH9 PCTP PDE4D PIEZO2 PNRC2 POFUT3 POLE3 POLR3K PPAT PPFIA2 PPHLN1 PPM1H PRKG1 PTCHD3 PTP4A1 RBFOX1 REST RNF13 RTL8A RTL8B RTL8C SAA1 SAA2 SAA2-SAA4 SERPINB3 SERPINB4 SIL1 SIRPA SIRPB1 SIRPG SLC16A2 SLC25A30 SLC2A14 SLC2A3 SLC5A4 SLX4IP SMYD3 SPATA6 SPIC SRSF10 SULT2A1 SYN3 TENM1 TENM2 THOC2 TLR6 TMEM167A TRIM43 TRIM43B TRIM64 TRIM64B TRIM64C TRPM3 TSPEAR UBE2G1 UGT1A1 UGT1A7 UGT1A8 UGT1A9 UGT2B10 UGT2B11 UGT2B15 UGT2B17 UGT2B28 UGT2B4 UGT2B7 ULBP3 UNC13C UVRAG VPS50 WDR70 XK ZNF423 ZNF521 ZXDA ZXDB
Column: 12864_2017_3690_MOESM8_ESM.xlsx-S7-Unnamed_9
Caption: common genes within SD regions of at least five species (listed in Additional file **8**)  Human homologous genes detected in SD regions. (XLSX 29 kb)

Genes (53): CES1 CYP4A11 CYP4A22 H4C1 H4C11 H4C12 H4C13 H4C14 H4C15 H4C16 H4C2 H4C3 H4C4 H4C5 H4C6 H4C8 H4C9 HBB HBD IFNA1 IFNA10 IFNA13 IFNA14 IFNA16 IFNA17 IFNA2 IFNA21 IFNA4 IFNA5 IFNA6 IFNA7 IFNA8 IFNW1 KRT6A KRT6B KRT6C LOC101929773 MYH2 OR10G4 OR10G7 OR10G8 OR10G9 OR52D1 RTL8A RTL8B RTL8C UGT2B10 UGT2B11 UGT2B15 UGT2B17 UGT2B28 UGT2B4 UGT2B7
Column: 12864_2017_3690_MOESM9_ESM.xlsx-S8-Fifty-nine_human_homologous_genes_detected_in_SD_regions_among_5_domestic_species
Caption: in caprine genome as well as the specialization of chicken genome, we finally determined 5**9**  Fifty-nine human homologous genes detected in SD regions among five domestic species. (XLSX 10 kb)

Paper: PMC5389087
